Source: Rummagene, which extracts columns of genes from supplementary tables. Genes are given as human symbols even where the study used another organism, and not in the table's order.

Genes (11): PPM1D, CYLD, H3-3A, POLE, FAT1, ASXL1, PAX5, PIK3CA, EP300, CDK12, SLX4
Column: 41698_2022_306_MOESM3_ESM.xlsx-2_Compiled_Results-Unnamed_7
Caption: from cell free DNA between 90–250 base pairs (bp) in length to capture tumor-derived fragments**1**  Supplementary Data 1. Evaluation of assay reproducibility and feasibility

Genes (68): EPHB1, MSH6, CDK12, ABL2, JAK1, INPP4B, EGFL7, CIC, IL7R, RUNX1T1, FAT1, IGF2, EP300, TCF7L2, TET1, HOXB13, AXIN2, POLE, ASXL1, BCL2, CENPA, CSF3R, BAP1, SETBP1, BCORL1, MPL, DNMT3A, BRD4, NTRK1, PIK3CA, PDGFRA, HNF1A, NCOA3, DICER1, ANKRD11, RAD54L, GATA3, MYCL, BARD1, MTOR, FANCA, POLD1, PTPN11, NUTM1, RPTOR, H3-3A, NOTCH1, SLX4, RPS6KA4, ATM, RASA1, NOTCH2, ROS1, PPM1D, FGFR1, NEGR1, FGF19, PAX5, PIK3R1, ETV4, CYLD, WT1, FANCD2, NOTCH3, DOT1L, RARA, ARID1A, ALK
Column: 41698_2022_306_MOESM3_ESM.xlsx-3_846CSF_Complete_Output-Gene
Caption: from cell free DNA between 90–250 base pairs (bp) in length to capture tumor-derived fragments**1**  Supplementary Data 1. Evaluation of assay reproducibility and feasibility

Paper: PMC9448784
